Paper: PMC12116416
Source: Rummagene, which extracts columns of genes from supplementary tables. Genes are given as human symbols even where the study used another organism, and not in the table's order.

Column: mmc1.pdf-2-Table_S2_Merkel_cell_gene_signature_from_Menendez_et_al_2020_related_to_Figure_S1B; mmc14.pdf-27-Table_S2_Merkel_cell_gene_signature_from_Menendez_et_al_2020_related_to_Figure_S1B
Genes (44): GSDMA, PPP1R16B, CCER2, DRGX, CAV2, TP63, DSG1, PPL, HSPB1, KRT33A, PKP1, COL17A1, GC, SACK1C, KRT5, KRT10, TRIM29, KRT79, KRT17, TMEM158, PENK, THSD4, WNT10B, TCHH, CDH3, LAMB3, PLEC, LGALS7, LMX1B, CD44, MUC1, SLC35D3, APOE, AHNAK, LHX2, AVIL, SYN2, SERPINB5, SV2C, KCNV1, LGALS7B, GNG4, PHLDB3, KRT27

Column: mmc9.xlsx-Table_S11-Table_S11_Gene_signatures_used_for_gene_set_enrichment_analysis
Genes (25): GNAO1, CHGB, RAB39A, SNAP25, SYP, UNC13A, CHGA, CRMP1, RUNDC3A, SCAMP5, MTCL3, TMEM198, AP3B2, GNG4, PGBD5, KIF1A, NCAM1, MAPK8IP1, INSM1, CHRNB2, DPYSL5, TUBB2B, KIF5C, BEX1, SCG3

Column: mmc9.xlsx-Table_S11-Unnamed_1
Genes (25): CAV1, AHNAK, ADGRG6, RHBDF1, EPHA2, NABP1, ANXA1, CAV2, IL18, S100A16, TGFBR2, YAP1, OSMR, LGALS3, GPRC5A, ANXA3, IFITM3, MYOF, ITGB4, CCN1, WWTR1, EMP1, HFE, NT5E, GPX8

Column: mmc9.xlsx-Table_S11-Unnamed_2
Genes (528): PACRG, HES5, CLEC18C, CDHR1, CLSTN3, CDCP2, CRLF1, STING1, RPH3AL, CLRN2, SLC9A9, ARMC2, TSPAN33, BTC, REM1, RTN2, MYOT, DLL3, ROGDI, SALL3, IQUB, SSTR2, C11orf52, KIAA1549L, GALNT9, EMX1, PNPLA3, GDPD4, NEFL, GPR4, KRT33A, PPM1J, TOX2, OAS1, PKN3, FGF21, SLC4A5, SRRM4, DRC9, RAB25, CRACDL, DNAJB13, LHFPL5, CXCL14, CLDN14, CALB2, ECEL1, FOXJ1, NACAD, SGPP2, MOGAT1, CDH1, LCT, SLC27A2, TLCD3B, ANKRD22, CIB2, IGSF21, S100A1, PTGIR, C6orf132, TTLL7, PRR15L, ABCC8, FBXO2, PDZD7, RNF128, RASSF10, TAS1R1, PPP1R3D, SYT13, TMC1, RAB3B, HRH3, SLC35F3, EDN2, MFNG, BAIAP2L2, LRRC46, RIC3, KCNA10, TEKT3, ANO3, RSPH4A, TRPM2, RBM24, PRPH2, CLEC18A, PCP4L1, DYNLRB2, CALM3, KIF6, SLC44A5, ACSS2, F2RL1, TRIM36, GALNT13, SLC16A5, CALM1, GRP, ST8SIA3, NEK10, CACNB2, POU4F3, SACK1A, RPH3A, KLHDC7B, MGAT5B, PSAT1, GRM2, KCNH8, MREG, DNAI3, C7orf57, DTNA, CPLX1, UNC5A, LMO3, LMO7, RASSF4, HRK, SACK1G, C10orf53, STARD10, GRXCR1, PGAM2, FSCN2, GPR156, MARCHF4, KRT222, GNMT, CHRNB2, SYT2, CHRNB4, MAPK8IP2, LRTOMT, CTNND2, RIPK4, ARHGDIG, RDH12, CLEC18B, APBA1, SLC6A17, MYO6, SH2D7, MAP3K9, PRRT3, TDRD5, GPX2, ACBD7, HYDIN, INSC, RASD2, TMC2, PAX2, RAVER2, SLC6A11, LNX2, SCN1B, MYO1H, CRB3, MYCBPAP, DNAAF11, BRSK2, WNT7A, ELFN1, ZDHHC23, NXNL2, P2RX3, TEKT4, FSIP1, GRXCR2, DLEC1, MGST3, UNC80, MMP24, DNALI1, EMX2, FSD1L, KCNH6, LHX3, NPPA, TECTB, C2CD2L, DRC2, CALM2, MYO16, CHGA, UMODL1, EPS8L2, INSM1, CADPS2, SVOP, SCG5, TSPAN2, OBSCN, PTPN22, SYT6, TBC1D30, MYL3, RSPH1, FBXO16, MYO3B, NALF2, MSRB3, LIM2, FHOD3, LMOD3, CIMIP2C, LRP11, THSD7B, DLL1, GDAP1L1, VWA5B2, DNAI4, ANXA4, FITM1, SULT4A1, BARHL1, SYT17, CYP4F22, PAK5, ATP8B1, EFCAB10, MORN5, GPHA2, ZMAT4, MYO7A, PLSCR5, CHRNA1, ZNF365, LFNG, LRRC43, JAKMIP3, NME9, FN3K, ACTC1, NRSN1, USP46, CHRNA2, ENO4, CLXN, RIMBP2, DISP2, SLC8A2, TPPP, TTC21A, ATP7B, TMOD1, MYO3A, DLL4, DNAI2, AKNAD1, HSPA4L, DGKG, ANKRD42, PCSK5, C3orf22, SLITRK6, SCEL, MARVELD3, IL25, SLC9A2, KCNMB2, SSX2IP, PCP4, PRKAA2, PPFIA3, UNC13A, BDNF, DLK2, NHLH1, ZNF474, CCDC88B, BEX1, C2orf80, CKMT1B, PTPRQ, SLC7A14, CHGB, S100A13, CHRNG, PIERCE1, BEND4, MEIG1, KIAA0319, RTN1, LHX4, POU2AF1, DEFB124, ANKS1B, FHIP1A, STAC, NACA, HEBP2, UGT8, TRHR, TTC24, NME5, ADCY8, LOXHD1, RPRM, SERPINB8, SYTL1, DPF3, RAB15, SEMA7A, FPGT-TNNI3K, CLPS, HES6, CDKL1, ENKUR, GCK, TAC4, TJP3, KNCN, TUBA4A, MTHFD2, NMNAT3, ABCD2, LMO1, PIH1D2, PRKG2, CCDC146, TMCC2, CHIA, MDH1B, AP3B2, DNAAF19, KIF19, ARTN, CHST13, PLEKHF2, SLC34A3, PSPH, GIPC3, PKP2, SPEF2, RAX, FANK1, AMPD3, CHRM4, ILDR1, BBS1, ACTN3, DUSP14, CELSR3, RTN4RL2, ATP2B3, FBXO36, STRC, ELFN2, GDAP1, CAPSL, FUT1, KRT7, CCDC92, AGR3, EMB, MTMR7, UBE2U, ATP11A, RUNDC3A, SCN11A, SALL1, SEZ6L, TBC1D2, OTUD3, TMIE, SMPX, RIN1, SYP, NGFR, ST8SIA2, MCOLN3, CYB561, DYTN, OXTR, INSM2, CARD10, LIAT1, TACSTD2, NRCAM, TGM7, C12orf56, TAL1, JAKMIP1, ICOS, PKD2L1, CEL, CD164L2, INPP5J, ESPNL, LAYN, TCERG1L, GNG8, NEURL1B, CCDC88C, C16orf46, KCNF1, CHST4, RNF150, TMEM91, PPM1E, MCTP1, TMPRSS7, CHRNA10, KIF5C, TTC34, SNPH, NEK11, UCHL1, GAS6, R3HDML, CLDN9, GFI1, RYR2, HROB, BEX2, CTXND2, TEKT1, ZNF750, GPR152, ALOX15, FGF5, TMEM179, KIF27, B3GNT4, UBASH3B, CDKL4, UNC79, PCSK1, ARMC3, NEK5, LRRC10B, ZNF667, HECW1, MAST1, NOD2, BTBD17, CHRND, ESRP2, TRNP1, ABCC1, TMEM184A, LRRIQ1, MFSD6, LRGUK, ELMOD1, GRK1, LLGL2, ERICH5, NEUROD6, USH2A, CIMAP1B, ODAD4, RAB11FIP1, SPAG8, LDHC, SPINT1, KCNH2, GALNT14, PPP1R14A, SPAG6, DRD3, CIBAR2, LRRC26, PACSIN1, GATA3, DRC5, SMTNL2, RNF182, TTC39B, CYP11A1, ICA1L, KNDC1, USH1G, KIF21B, ODAD2, IGFBPL1, TMEM130, GPR155, CCDC87, SEMA5B, CKMT1A, PVALB, CABP2, CFAP95, PNMA2, NECAB2, WWC1, ITGB2, DLGAP3, RAB3IP, BLNK, PPIL6, CHRNA9, TTC29, LMOD1, ACTR3B, FCER2, SLC18A1, CRYAB, LHFPL4, ICA1, PRKX, ADAMTS18, UBXN10, DSCAML1, ATOH1, DLG2, EFHC2, PROX1, IP6K3, PKHD1L1, CBLN1, JAG2, GPR6, HS3ST6, CDK15, EFCAB6, NCEH1, CACNG2, TNNI3K, RIMS2, PLS1, BCL2L14, CPNE9

Column: mmc9.xlsx-Table_S11-Unnamed_3
Genes (346): GDAP1L1, TMC1, MYCL, ELMOD1, DLL1, MORN5, CFAP251, CARD10, TMEM91, CCDC30, ADGRV1, FSIP1, RAB3A, DNAI4, AGBL2, KIF27, LHX3, NEK5, CXCL14, ERICH3, CFAP206, PJVK, SPATA31F3, RSPH10B2, CASZ1, NRXN3, HS3ST6, JAG2, ART3, LIAT1, DRC11, LMO1, AP3B2, DSCAML1, CEP152, TMEM255B, NEFM, ABCD2, CHRNA9, SYT7, CCNJL, THSD7B, PRKAA2, KCNH7, FHAD1, DRC1, ZNF287, INSC, NECAB3, SRRM4, CNIH2, NEGR1, STK33, DNAL1, KIF9, ADCY1, XIRP2, SPATA31D1, PLK4, ARMC9, DNAH6, RPH3A, CFAP161, SPATA6L, PGM2L1, DRC10, SPMIP6, DMXL2, APBA1, LRRIQ1, XPO7, TRPM2, DNAJB13, SYT4, SNCG, ANO3, TTC21A, KCNS3, TMEM17, PLPPR5, SPAG6, CFAP107, TWF2, DNAAF4, RNF8, PTPN3, SNAP25, CLEC18C, LHFPL5, DNAJC5B, REM1, MNS1, CFAP69, AKNAD1, ZBBX, PNPLA3, CFAP77, MYO1H, SKOR1, CFAP45, SPEF1, PTPRQ, C12orf56, SCN3B, MYO3B, CYB561D2, CFAP54, NEFL, DNAI2, SMIM18, FAM241A, USH2A, FNIP2, TEX26, LRP8, SEMA3E, CHRNA10, RTN2, ATP10D, SPAG8, NEURL1B, DEFB124, DRC7, AGBL4, FSCN2, CLEC18B, FAM78B, MORN1, DNAAF11, GDAP1, TMOD2, ENDOV, ARMC2, UNC80, ESPN, CALB2, GRP, CFAP126, GAS7, CHRNG, CFAP90, CAMK2B, LRGUK, RALYL, GRXCR1, PIH1D2, SLC52A3, CKMT1A, BDNF, CIMIP2C, EVC2, BRSK2, SPATA31D3, CFAP263, PVALB, LOXHD1, USP31, CLEC18A, ODAD3, STMN3, C10orf53, PACRG, SAXO4, PCLO, TEX52, FANK1, NFASC, MYO7A, EFCAB6, AK9, CCDC40, HROB, DLK2, GPR155, EML1, LRRC73, ODAD2, LRTM2, KCNH6, CHGB, SYT13, SLC8A2, FAM13C, KCNB1, EIF4E3, PHTF2, ABCA5, CIMAP1B, DYDC2, ESPNL, CFAP144, CCL21, ADAMTS19, DNAH7, DGKG, CFAP44, MAPK15, SERPINE3, CDH23, EYA2, P2RX3, FAM81B, LY6H, LMOD1, PLD1, CDC25B, TANC2, POU4F3, USP12, CCDC141, KCNJ2, LRRC9, HECW1, OTOF, LRRC10B, CFAP43, SYT14, NME9, FAIM2, NEK11, STING1, CFAP65, DRC2, GFI1, CCDC146, TMPRSS3, PIERCE1, DNER, MEIG1, FEZ1, DYDC1, ACSS2, TIPE1, RIIAD1, ANKRD22, SCN11A, DNAH9, SLC10A7, DNAI3, DYTN, TTC29, ATP8A2, NIN, MGAT5B, FCHO1, LNX2, RUNDC3A, GPR68, RASD2, PLPPR4, MINDY4B, CLRN1, SARS2, SCG3, FN3K, RAVER2, SLC8A1, C2orf81, CABP2, SGPP2, NCALD, MAK, VWA3B, TTLL3, CIMAP3, CEP126, CIB3, MIPEP, CRACD, LRRC46, SH2D7, DNAI1, KIF24, RAI2, NDUFAF6, EFCAB10, ANKRD42, LRRC74B, PPP1R27, RSPH4A, SAXO2, MYO3A, ANKRD24, PLSCR5, TOMT, SLC17A8, PAX2, RAB3B, AK8, CDKL4, KNCN, CPEB3, CACNB2, RUNX1T1, CFAP95, GNG3, GRK1, PLAAT1, EFHC1, MKRN2OS, MCM6, BBOF1, RSPH10B, ENO4, ERICH5, ATOH1, KCNA10, CKMT1B, SPEF2, TTC24, GAD2, DYNLT5, RFX2, PPFIBP2, EDARADD, IRX2, FOXJ1, CFAP91, FAM161A, DRC3, CLIP4, SMIM5, ANO4, NEK10, ANKFN1, MYO15A, ICA1L, MOGAT1, LMLN, CFAP52, ATP2B2, B3GNT4, NHERF2, DNAH5, CEP85L, SPATA31D4, FGF21, GPR156, ZNF474, RBM24, CCDC81, IQUB, NHLH1, HYDIN, GRXCR2, CFAP299

Column: mmc10.xlsx-Table_S12-Unnamed_6
Genes (149): FAM162A, UTP3, SRGAP1, DNMT3B, IGDCC4, KLHL33, CBFA2T3, KIF14, SNX30, DCHS2, NUSAP1, ATP4A, CABIN1, NHSL1, RSPH1, ENAH, SHB, DOCK6, TUBB4B, TBL1XR1, ARHGAP6, PCBD1, DYRK2, ACTN3, EGLN3, MOB1A, DLL3, WNT10A, FHL1, ANXA11, GCKR, MFNG, EXOSC6, SOX2, DEK, AK9, BCAT1, GAS1, UNCX, CTDNEP1, FBXO32, L3MBTL4, FNDC4, TFAP4, ARL4A, CCDC141, GYG1, RASD2, EFNA1, GAL3ST1, ST8SIA3, PSTPIP1, POU4F1, CLEC18B, MAZ, USH2A, ACTL6A, RBM24, OSGIN1, ATOH1, DDHD1, PLXNA4, DLL4, IDUA, AACS, NUCKS1, PTBP1, RORB, MGAT2, TACR2, SH3BGRL3, CALCB, ZBTB18, CDYL, TRIB1, RNF182, MREG, LRRC43, SOX14, CLEC18C, ANO1, KCNMB2, SUN2, MB, KDM4B, PITPNM2, IRF6, CHST11, C12orf56, AIPL1, HES6, WWC1, MAFF, FUT4, TTLL9, ARHGEF7, B3GNT4, ATP8B2, ATPAF2, NRIP2, RNF20, NKX2-2, CCNA1, BARHL1, MED25, TTC7B, DLL1, CLEC18A, AGAP3, BDNF, PACSIN2, MYO15A, CORO2A, PPP1CC, SLC25A51, UFSP2, ZNF589, CFL2, CFAP96, LIPG, INSC, PLS1, TYMS, SVIL, NEK6, RAB12, CALCOCO2, DAAM1, KCND2, FZD9, GAS2L3, DYDC2, ESPNL, LHX3, GID4, CHRAC1, PRR5, CNGA3, NET1, RUFY1, SLAIN1, GMDS, CEP85, ADRA2A, RNF125, DIXDC1, NRN1, MAP7, DPCD

Column: mmc13.xlsx-Table_S15-Table_S15_ASCL1_and_NEUROD1_gene_signatures_obtained_from_Borromeo_et_al_2016_and_Ireland_et_al_2020
Genes (616): GNAO1, TMEM31, DTX1, ELAVL2, BARX1, CALCB, STMN2, SCN2A, IGFBP2, RASD1, HMG20B, CASP7, SLC35D3, TFEB, TRIM3, GPR6, BSN, SMOC1, TAGLN3, AK7, FOXG1, CANT1, NARS2, PCP4, SLC25A25, RFX2, SOX2, CNTNAP2, NRXN3, HPSE, SMCO4, GPR152, LFNG, DNER, CDK5R1, PLS1, RPH3AL, RNF186, PID1, TPD52L1, ZNF24, TPH1, ZNF322, GRM8, CDH9, KCNH2, STK36, HES1, AK9, NCALD, PCDH20, NPNT, CXCL14, CXCR4, SNCAIP, GRM2, LCN15, SCNN1A, CLIC6, CEP112, SCN3A, ENTPD8, CPD, CRY1, ZNF706, NHERF2, INO80E, PPP1R14B, OCIAD2, PAH, CACNA1A, FAM174A, DLK1, NKX2-1, MYL5, HOOK1, CERS4, LRBA, ZIC5, JAM3, OR51E2, NPTX1, ZMAT4, ST8SIA3, CYB5A, CLDN7, ATP4A, ICA1, RNF183, UCN3, EFNA1, LYPD1, SLC2A12, FBLN7, SULT2B1, STXBP5, FABP6, EFHD2, CISD3, DCLK1, APOD, ITPR3, MOV10L1, BEND5, F11R, ATP9B, STMN1, NKAIN2, LARGE2, ELF1, BSX, FERMT1, BDKRB1, FOXJ1, NKX2-2, TUSC3, KIF19, CSMD2, GRAMD2A, PRTFDC1, LCA5, C1QL3, ELMO1, CAMK1D, SESTD1, TNFRSF11A, DTNA, RAB3B, HCRT, RPTOR, LONP1, WNT11, SIRT2, ST8SIA5, RABL2A, AVP, ADAMTSL2, FGF14, KCNK12, SRRM4, NPM2, BAALC, B3GNT5, VWC2L, CDK5R2, NRTN, GRIP1, RAC1, SYT14, QSOX2, SNAP25, ZACN, GCH1, HDAC5, DMPK, TMEM45B, RASSF7, RCAN1, PRMT8, MYO1D, SPTB, RALYL, TSGA10, RIMKLA, GALNT3, ADCY5, ATG9B, DPP6, SMPD3, DLL3, TEKT2, INPP4B, SLC7A4, KRT8, DUSP8, FAM163B, INSM1, DUSP26, SOX1, QPCT, MICAL2, NMUR2, CADPS, PGBD5, IL17A, BCAM, VLDLR, ARHGAP24, SKAP2, CAMK2N2, FMN2, AGMO, DLL4, GPC3, SPOPL, PPARGC1A, FUT9, PTPRH, EPB41, EXTL3, AMACR, TBC1D8, DOK6, MGST1, SCG2, MAPRE2, LRIF1, SOX11, B3GNT8, TRIM9, SCGN, NNT, ISL1, COTL1, UNC13B, TPRN, SEC14L1, ID2, TMEM205, ST18, SPINT2, ANKRD37, CCNA1, NRXN1, PIPOX, KLC3, GRIN2C, NUCB2, SEC11C, SPX, PLEKHB1, CDKN2C, FAM111A, MAPK4, RET, KCNK3, CLDN3, DLX6, FAM3B, HS3ST1, KLC1, SYT13, WSB2, FGD3, TMEM255B, CXXC4, MRPL34, PRUNE2, SLC26A9, NRSN1, SYT4, SHROOM3, PCDH17, LSR, SPPL2B, RAB17, KCNF1, JAG2, PLPP2, MBD1, SEZ6L, DLL1, BMAL1, GOLT1A, LNPK, ECM1, GDF15, RBPJ, MUC20, GULP1, ESPN, EPOR, USP20, WDR45B, KCNK16, SACK1H, PIAS3, RXFP3, KLK1, RELCH, TSPEAR, KCNC1, NDST4, TMEM176A, RGS7, ADA, LY6H, NR0B2, GADD45G, ZDHHC13, SLC39A14, RGL3, NPPA, ASCL1, SHISA2, CHD7, PRSS22, MYO5B, RAB11FIP1, SERGEF, SMYD3, PTH2, BBS1, NHS, CADPS2, KLHL14, BCHE, APLP2, BAMBI, ANXA11, MYCL, FAAH, GCA, MBNL3, ACVR2A, BIK, SHISA8, PRRG2, BRSK2, NARF, DNAJC1, LAMP3, PON1, TTC39A, GRIK3, TOX, RUNX1T1, GFI1, PKIB, SLITRK5, VPS4B, SYDE2, SOX21, CBLN1, TMEM178A, FAM131A, TFF3, PHYHIPL, IGFBP5, WWC1, CNDP2, RGS17, AZGP1, PGS1, CIB4, COL22A1, BAIAP3, DGKB, CEL, MAP1LC3A, PLOD2, ARL4A, GJB1, TMEM80, SLC6A3, COX17, C3orf52, C4BPA, P4HTM, PHACTR3, RASSF6, CFAP65, RORA, ICAM2, IFT70A, PGAP1, PAK5, CHMP4C, ATG4D, CA8, SFTPB, ATP8B1, CRYBG2, FOXA2, PTH2R, KLK12, ZP1, MYT1, PIGQ, ELAVL3, CTNNA2, ATP6V0A4, MAP6, MGAT4C, ENTPD2, RAB40B, PLEKHA2, DNASE1L2, CELF4, HABP2, TMEM61, ZMIZ2, KCNMB2, TFCP2L1, TMC4, MAPK8IP1, CNKSR3, CYP2J2, SLC6A17, KCNH8, HTR3A, PTPRN2, DAPL1, RTN2, CA5A, SCG3, ATP2A3, GOLGA7B, CYP51A1, ACTL6B, HS3ST6, BCAT2, SERPINI1, ARHGEF38, GABRB3, AMPH, PROM1, PIK3R1, ABTB3, THAP4, FOXC1, NTHL1, GRP, KCTD16, SPPL3, RNF148, TMEM184A, INF2, FAAH2, RHOBTB3, CD46, FUT1, SIX6, ANO4, SLC36A4, CRYM, CHGA, SRPK3, BTBD17, NELL1, CER1, ARHGEF7, WSCD1, RANBP3, ELAVL4, SYT1, EPCAM, CRIP2, INPPL1, RTN1, CELF3, RAX, SLC7A11, SLC8A3, C1orf210, BEST3, MAF, TMEM263, ILDR1, SLC16A3, ETS2, ITGB1, MYO3A, KIF24, PTPRU, KLHL41, SCIN, MEAK7, CYB561, MLPH, RGS4, FRMPD2, SLC7A14, NAXE, TMEM181, RAB19, KRT18, FBXW7, RASAL1, LRP11, TEC, FOXB1, ZNF488, NOL4, KCNA1, KRTAP5-3, SKAP1, NPC1L1, SYNGR2, PLXNB1, SMOC2, CNOT6L, P4HB, TMEM198, HRH3, BRI3BP, CBLN2, CALM1, SEZ6, CYB5R1, LGALS8, NR0B1, DBH, ZNF236, KCNT2, STXBP6, CALML3, DNAJC6, MEP1B, SETBP1, TGM3, SELENOW, CDH1, GHRH, SCGB1A1, SPAG4, MAP7, BMP8B, TOX3, MRAP2, BMP8A, GCK, SHTN1, CPA2, SIGIRR, ANO9, KCNK10, JAKMIP2, AP3B2, C2CD4B, OSBPL2, LIFR, C2CD4A, RETNLB, TSPAN8, GSDMA, KCNG3, ABLIM2, NALF1, STK32A, NEBL, VGF, PLD5, SLC25A19, SPMIP6, TPPP3, KISS1R, GNG2, SOX13, SYT17, SPTSSA, GNG8, PRADC1, ERO1B, BCL2, S100Z, WFDC2, DLX5, UBE2S, MUC1, DNALI1, TNNT1, ST14, SELENBP1, ZIC2, IL17C, ARFGEF3, MFSD2A, PLEKHG5, RSPH1, SCG5, CEP192, HCN2, GAD2, ADSS1, SP8, PPP2R2B, RIC3, MAGEA1, CEP162, SNX16, CALCA, DDC, APOBEC3B, SVOP, ALCAM, SPAG1, CEBPD, RUFY3, RUNDC3A, PGAP4, ABAT, CLDN5, PFKFB2, TSPAN1, BIRC2, PCSK2, CADM1, ERP44, PLEK2, TMEM150C, STK32C, SALL1, CDC50B, KSR2, MGST2, ADCYAP1, MTMR7, CACNA1E, KCNK9, TMEM125, PLLP, ZNF516, HMSD, SYT7, ZDHHC14

Column: mmc13.xlsx-Table_S15-Unnamed_1
Genes (438): TRIL, RGS16, KIF12, RASGRP1, P2RX1, PTPN21, NRSN1, COL27A1, BHMT, LMO1, RHBDF2, CHRNA3, INSM2, CNTN1, B3GAT1, CDKAL1, TMCC2, ALDH4A1, ANGPTL2, RASGEF1C, AIPL1, SEZ6L, KREMEN1, STRA6, ZEB2, RPRM, EML1, SMPD3, MFAP4, ARHGEF4, ZNF521, CELSR2, NUDT11, PCDH8, SHF, RGS20, PRDX1, PODN, PHYHIPL, SYNDIG1, EPHB2, NEUROD2, GLCE, KCNH5, BCAN, ELAVL2, ATP2B4, SLN, PLAAT1, SPNS3, TSHR, SYT6, IFNAR2, CA4, RUNDC3A, CPA2, PSTPIP1, STAC2, CECR2, SLC2A5, FBLN1, PCOLCE2, ARHGAP42, SRRM4, SOX9, NOS2, CCNJL, C1orf87, HTR1A, STMN2, COL9A2, ADAM11, TNNC2, ASTN2, ATP2B3, CYP2W1, RGS10, DPF3, ADCY7, CDK6, IMPG2, FSCN1, CDH5, WSCD1, ZDHHC8, IGSF1, KIRREL2, SP5, CELF3, GJD2, PDE9A, CERKL, CDC42EP2, CYP1B1, RTN1, DGKB, C14orf93, HPCA, TFAP2C, LMO2, OLFM1, SLC16A9, BMPER, RGMA, RGS7, ST6GALNAC2, SIX3, FOXG1, NELL2, GRM2, CNTN2, NR5A2, RPS6KL1, PLPP7, ADARB1, MDGA1, CHRNB4, TAFA5, RHBDL3, TMEM169, UNCX, COX4I2, LAMA1, GSG1, OLIG2, GABRB2, SBSPON, EMILIN3, RCVRN, GNAO1, FEV, JPH3, RAI14, BARHL1, DAB2IP, BCAR1, ST8SIA2, DUSP26, AKT3, AP1S2, ADCYAP1, E2F7, NKD1, NTN1, ISL2, AK5, CD5, EDN3, PTX3, ASAP3, ST6GALNAC5, DST, GAS7, TMEM177, RASL10A, GRIK4, TGFB3, POU5F1B, SPON1, ENC1, STXBP1, NFIA, NRXN1, HSPA2, SLC24A2, TECPR1, FZD7, NPS, MCF2L, NXN, ID4, NXPH3, NPTX2, RNF112, EDA, CHRNA1, ITPRIP, INSM1, ASB2, GPR88, SH3PXD2B, ZBTB18, IGSF11, SH3GL2, DACH1, DMRTA1, LYST, PLPPR1, BIN1, TLE4, SLC39A11, MAST3, MYBPHL, FSTL1, EVX1, C1QL2, HAPLN1, HUNK, WIPF3, ASIC1, EYA2, SYT4, SLA, RUNX1T1, SESN3, ST8SIA1, STAC, RCOR2, FRMD6, DCT, NEFM, PRIMA1, LOXL1, ZFPM2, MAB21L1, NNAT, CDK5R2, SHOX2, CPVL, CBLN1, TAL2, PKNOX2, USP9X, DRD2, FBXL7, NEUROD1, KCNN1, DCC, GSC, OTX2, CADPS, RXRG, ZSCAN2, APBA2, SLC4A8, PPP2R2C, PTPRS, SLC5A10, EVC, PRL, TP53I11, PPFIA2, RBFOX3, MARCKS, PHOX2B, FHL1, HLF, PDE1C, CACNA2D2, PAX6, TRPV4, CADM3, LGR6, BRINP2, NEUROD4, PNMA2, SULF2, BEND5, GLT1D1, TTYH2, FYN, NTRK1, SLC35F4, PPP1R17, EBF1, AKAP6, FOXI3, VGLL4, IGSF9, ASCL1, HS3ST5, PKDCC, NTNG2, SYT1, COA7, ESRRG, ABCA5, B3GAT2, DISP3, KCNB1, GAP43, HECW2, ZNF217, GADD45A, KCNJ6, ATP2B2, HOMER2, RD3, SGCD, TCF15, GRM8, BAALC, ETV5, MAP3K7, STXBP5L, GUCA1A, PLPPR4, NTMT1, TULP1, NPY, CD44, ATOH8, DPP6, NOTCH1, THSD7B, ZNF385D, DOC2B, POU3F2, PDE6H, EPHB6, ALK, CYYR1, LRFN2, ZDHHC22, CALN1, LRFN5, PLCH2, DBX1, AANAT, SCG3, CLDN14, SSTR2, RIOX2, NHLH1, PCARE, ARPP21, GNB3, CTNNA1, PTPRT, MDFI, KCNAB3, CLVS1, FBXO7, CEP128, ZNF423, GPR26, ALOX5AP, CFAP298, NUMBL, LHX1, MYT1L, MYT1, TCF4, EFNB1, MAP3K19, PPEF1, RS1, CNR1, IGDCC3, EPHA8, GABRB3, SLC16A2, FLRT2, CTNND2, NRXN2, SLC38A5, TMEM132E, SPTBN4, NEFL, FRMD4A, SEMA6A, RTN4R, CLASP1, TTC7B, ELMOD1, NREP, TLCD3B, RIN1, ASS1, BTBD17, CHN2, KCNK3, KCNQ2, TSPAN18, GLI2, PRKX, GSE1, SLC24A5, AMOTL2, KCTD7, SOX11, ASIC4, BAIAP2, ELN, IRF8, TSPAN9, ELAVL4, PGAP1, NEUROD6, SCN3B, MYOD1, CNMD, PCCB, GNG2, SYNPR, CD248, RFX7, KIAA1191, PLCD3, PREX1, SLCO4C1, REEP1, EBF3, SLC8A3, PROKR1, SEZ6, MSI1, JAKMIP2, RBP7, SLC7A14, ZIC5, NCAN, MRPS9, HLX, GRM4, GALNT17, OPRK1, PAK3, CABP7, CORO2B, CHD7, ARHGAP36, SLC38A8, MAP1B, SEMA5B, TSPOAP1, BHLHE22, KIRREL1, POU3F1, PPP2R2B, ZMIZ1, WFIKKN2, YPEL1, ST3GAL6, SEMA6D, SLC1A7, ZHX2, IGFBPL1

Column: mmc13.xlsx-Table_S15-Unnamed_2
Genes (785): GUCY2F, PCDHGA11, PLEKHS1, ZNF716, CCDC183, RPL36A-HNRNPH2, KRTDAP, CRACDL, OR14I1, BLOC1S5, PKD1L3, ASCL1, RIPPLY3, ERICH5, TMPRSS11D, OR4D10, PDYN, LGALS13, KIZ, FAM181A, DGKB, UFD1, SC5D, AIRE, PCDHGA7, PRR23A, LHFPL1, TEKT4, NSG2, FSCB, C8A, TEX29, KRTAP5-3, ATP4B, CARMIL3, SERPINB12, FAM3B, TNR, KRTAP3-1, OR2A14, BSX, OR1L4, SMCP, AADACL2, PPP1R3A, CLRN3, CATSPERE, CST11, CCDC178, MUCL1, CFAP43, SETD9, HOXD12, PKD2L1, WHRN, GOLGA6L6, SLC2A7, KLHL41, RNASE13, POF1B, OR1K1, IGFBP1, AGO2, PROP1, PON1, RBMXL2, CENPS-CORT, DAZL, CFAP206, DNAI2, SMIM8, GLRA2, CIB4, HGFAC, UGT2B28, JHY, GABRA4, SLC17A8, SPATA32, TBC1D3, NR0B2, AMER3, ARFGEF3, SLC6A5, PCDHA2, PPIAL4A, SLC13A2, BEST3, CREBRF, PCDHGA3, FCAMR, TACR3, CEACAM20, DSG4, C11orf16, PKM, TCAIM, OR2AT4, C1QTNF8, IRGC, RIPOR3, PLET1, GLYAT, TRIM50, ASIC3, H1-8, NDC1, SELENOV, SOX14, CRYBG2, CFHR1, UMOD, STPG4, TCN1, MEIOB, FKBP6, NLRP8, SLC45A2, LRRC31, MUC17, TAFA1, CIROZ, ODR4, ACP4, ADGRD2, KRT40, TINAG, EPB42, GSDMA, FCMR, CFAP61, RAX, PMF1-BGLAP, CDIP1, SIGLEC12, MAB21L2, KRTAP10-4, TAS2R9, SMIM5, MCMDC2, CFAP210, CFAP58, CYBC1, FABP12, CHIA, PCDHA1, NSMF, ACTRT1, OR51G2, GPRC6A, ISX, B3GNT6, PCDHA7, KRT83, SPRR2G, CER1, IFNA14, OR51E2, ACER1, ADCY2, PAGE4, SELENOP, KIR3DL2, GALR1, SCN10A, CHURC1-FNTB, OR52H1, SLC52A2, SERPINA6, FAM221B, GPR6, BHLHE23, WFDC10B, PPEF2, NCR3LG1, CASR, TPH1, GJB4, CA6, SOX21, PTH2R, LCN15, UGT2A2, GLOD5, ZNF683, DMAC2, MYMK, RGSL1, MAGEC3, CD300LD, ATP5MC3, ANGPT2, ART1, DCAF8L2, PAEP, RTL9, TAAR1, RTL5, DLGAP2, TRMT9B, SAXO1, GPR32, TEX26, KANSL1, NPHS2, IGFL4, GPR15LG, TCL1B, CYP8B1, VCX2, ACTL9, GJB1, GPR151, PNMA8A, FUT6, NEXMIF, CFAP77, CTRC, KRT31, CFAP52, MRAP, TAS1R2, PCDHGB2, GFRA4, NELL1, IL22RA2, SUPT20HL2, INSYN2A, FAM221A, SPATA22, SPP2, CXCR5, TRPC5, IGLL1, ANKS4B, NR0B1, PCDHA10, NLRP4, OXT, RAB19, CIMAP2, SCGN, ANKUB1, DRD5, TMEM255B, RXFP3, SHTN1, KIR2DL1, SPOCK3, ADAMDEC1, SBK3, CEACAM7, CABP4, NEURL1, PCDHA3, TMEM132D, CPA5, HNF4A, GRP, STK26, IYD, ADGRG7, CKLF-CMTM1, ELOA2, ZC2HC1C, KCNA1, ANXA13, HP, TMEM61, IL17C, UGT2B4, OR1E2, PNMA6A, CDH16, HOXB1, KRT9, CCDC169-SOHLH2, RALYL, ERICH3, PRXL2A, AARD, SOX1, ELOC, ADGRB1, PRB3, GALR2, CLDN18, ERICH6B, LCT, AGO3, PTCHD4, PCDHA4, CHI3L2, OR1L3, HTR4, PTH2, DRC1, GFRAL, DRC7, TAS2R8, TEX55, CFAP91, ADGRL1, SI, ITIH1, CLEC4M, WEE2, PAH, SPAG11A, GPR37L1, RNF133, RNF186, MTNR1B, CFAP47, MTCL1, PCDHGB4, PCDHA12, SPAG11B, ANGPTL8, MUC22, TSPY2, TMEM207, ERICH6, SYNE3, PPAN-P2RY11, CCKAR, SLC26A5, SLC18A1, ZNF679, SLC17A4, NCR1, UQCC1, TENM1, ADGRB3, SLC5A1, GOLGA6L1, GOLGA6C, AKR1C4, NUTM2G, SGO1, TENM4, MMP26, OR51D1, SPATA6L, IFNL1, PBOV1, LEUTX, DRC3, RTP2, OR13D1, ERBIN, FCRL1, TAS2R42, TSPY8, NMUR2, SULT1C2, ZNF559-ZNF177, MICAL2, WNT11, LCE1E, FOLR2, SCN3A, PTH, STKLD1, BPIFA1, IFNB1, KRTAP10-1, CATSPERQ, VRTN, PLA1A, TMPRSS11A, TMEM233, H3C11, KCNK16, RORC, SCN2A, NPBWR1, TUT7, SERTM1, CLNK, ADH7, KLK11, OTUD6A, CA5A, FAM222B, MUC6, ADIPOQ, LCN8, TSPEAR, NALF1, NEDD8-MDP1, ZG16, DPP6, SRARP, TXNRD3, AGXT, VWC2L, UCN3, MTUS2, OR10AG1, AKAIN1, FOXA2, C2orf78, C2CD4A, SPMAP1, KLK14, DGKK, KLHL1, MTCL3, CFHR3, LMNTD1, TRIQK, LRRC10, MYCL, FPGT-TNNI3K, ARHGEF38, CFAP65, TRDN, ADGRF4, GRK7, C20orf173, DDI1, TMEM89, DACT2, CCL25, COLEC10, CRISP3, SULT2A1, MORN5, CHP2, KRTAP1-1, BPIFB2, PTTG2, AVP, FFAR4, KIR3DL3, GRM7, RET, KRTAP5-11, OBP2A, C1orf94, PNMA5, OR6A2, MVB12B, CALML3, SSX3, CLDN8, SERPINA11, ADGRL3, RIT2, GLRA3, IQCN, LILRA5, LDLRAD1, SLC35D3, SPATA16, APOA5, IFNLR1, STPG3, IL21, SHISAL2B, KRTAP5-4, TGIF2LX, MPIG6B, CSAG2, SOWAHB, DGAT2L6, MICOS10-NBL1, CSN1S1, FXYD4, RASSF6, TESPA1, PATE3, ZBTB21, KRT38, STUM, CALCA, UROC1, SLC14A2, FBP1, PCDHB4, CFAP53, PRLHR, LDLRAD4, REN, NHERF4, FOXB1, PGAP4, LCN1, RTL1, SMOC2, TLR10, NLRP9, FAM47E-STBD1, TMEM270, GGACT, KCNH5, SSC4D, PCDHA13, CFHR5, IL1RN, DMTN, HES3, OR2A12, SSUH2, TMEM72, ADGRA1, CBLN2, SPACA4, FYB2, HOXB5, SPX, C1orf105, OR52W1, IAPP, PRXL2B, MS4A8, ATP1B4, PRELID3A, PRR30, ATP5F1A, ANKRD35, HTR2C, UGT2A1, PLCZ1, PCDHA9, SSTR5, PCDHGC4, PADI6, ELP5, KRT37, FOXD4L5, TCAF1, CEP126, TGIF2LY, RETNLB, TEX35, MAB21L4, PRSS38, STX19, C16orf90, C2CD4B, UTS2B, TMEM178A, OR10A2, SERPINB5, KRTAP10-3, TENT4A, GRAMD2A, MROH9, LRRC75A, EPPIN, HABP2, SLC35G2, SMIM24, TMPRSS11B, SST, SLC15A5, POU1F1, KRT39, LCK, CEACAM16, REC114, OR2AE1, ZNF705G, OTULINL, TSPOAP1, OR51T1, PCDHGA8, CTXN3, CNGA4, OTP, GTSF1L, SLC26A9, HTR3D, FGL1, SALL3, GPR152, OR4C6, SH2D1A, OR51A4, KRTAP10-6, FAM47A, CLIC6, CXorf49, PCDHAC1, RBM14-RBM4, OR56A5, BRDT, PKHD1, OR2B2, KLK12, NT5C1B-RDH14, RNF148, PRODH2, SERPINA12, SLC38A11, CARTPT, TFDP3, FRMPD2, SFTPA1, SGCZ, SOHLH1, PLA2G4E, A1CF, PCDHB1, RMDN2, SPTA1, SAXO5, PRB1, NSD2, KRTAP4-7, SOX3, JMJD7-PLA2G4B, CYP4F8, CRHBP, OTOS, C1orf146, STPG1, TRH, HTR3C, FBXO40, CCNP, PLPP2, LKAAEAR1, SHISA8, DSPP, KRTAP5-8, TCERG1L, HDGFL1, MOV10L1, USH1C, UNC93A, TRPM8, GAREM1, HS3ST6, TMEM121B, NPSR1, DNASE1L3, KIAA1210, CCR9, CFAP70, PRR9, GC, HMGB4, KDM8, SMR3B, C20orf203, IQCJ-SCHIP1, DEUP1, GHRH, H4C13, SPATA45, CD244, C12orf42, NEUROG3, TEX38, KRTAP10-12, MIOX, LGALS14, TAS2R30, ASIC2, NAXD, ATP6V1G3, MS4A10, SLC6A19, CD209, FGD3, CFAP95, DISP3, SPATA46, CD200R1L, CASTOR2, HMSD, TMEM45B, IL17A, ACP7, CFAP157, DDC, SLC6A20, ETFBKMT, C22orf42, RPS10-NUDT3, RTP1, CCK, BPIFB1, CCDC32, KRTAP3-2, NOX3, AKR1D1, BCO1, GCOM1, KCNE1, IL17REL, CIMIP1, GAD2, FAM219A, CFAP45, CACFD1, DEFA5, HEPHL1, POTEC, PRR29, LRRIQ4, RETREG1, HCRT, HTR1E, PAK5, AFM, TAS2R39, LINGO4, KRTAP17-1, SPATA19, ADGRV1, LSMEM2, CFAP74, CHRM2, MTFR1L, NTMT2, ERO1B, PCDHGB3, IL40, NDST4, MSANTD1, VIPAS39, GADL1, PGK2, TEX47, GPR148, PCDHA5, SAXO2, CCDC185, NRAP, NWD1, OR52B6, ATP5MGL, CLEC17A, CFAP119, NKX6-2, FAM81B, GRAMD2B, CFAP57, SHISAL1, CLCNKB, AHSP, STEAP4, EHF, CFAP46, PLA2G2F, LURAP1, AMY2A, TGM3, MIEF2, OR5K1, ADGRG1, SGO2, ADGRF3, PTF1A, SYNJ2BP-COX16, UNC13C, KRT24, BRINP2, GLYATL3, CIMAP3, ZMAT4, CEACAM5, HES5, KRTAP4-1, S100Z, SAMD7, PCDHGA1, CFAP100, URGCP-MRPS24, USB1, BSND, IL17F, FOXR1, GPR50, GALP, PCDHA8, C10orf120, NBPF15, ZSCAN31, BPIFA2, KRTAP5-5

Column: mmc13.xlsx-Table_S15-Unnamed_3
Genes (559): SNCB, OPRL1, ANKRD33, NKX2-3, RFPL2, IGSF10, TAFA3, RP1, PAQR5, BEND4, KCNS2, EDN3, ARHGAP36, PRSS3, RAX2, HMGCLL1, CD1E, CCR3, NRG3, ALOX5AP, CYP2W1, OPRM1, GNGT2, OLIG2, CPEB1, P2RX2, KCNV1, PTPRU, CDK15, MYO3B, ACTL7B, TRPM3, LMO1, PNLIPRP2, TLX2, PHOX2B, FSHR, PCSK6, DLX3, STMN2, PRAMEF11, CRYGD, NPC1L1, CHODL, CTNNA3, PAX3, PGPEP1L, GOT1L1, KRT33B, LGALS12, WFIKKN2, ARR3, PGA5, L1CAM, CACNA1B, GSTM2, GJA8, NR1I3, TSHR, AMHR2, TRIM54, TPRX1, CALCR, KIF13A, SLITRK2, TRPV4, KCNA10, CABP1, RIMS1, PTH1R, FGF23, NIPAL4, GRIA2, SUN3, PEG3, CUX2, L1TD1, ZPBP2, PDE9A, PRDM7, NEUROD6, NSMF, MYH6, GPR26, RBM24, KCNK18, JPH4, NOX5, RGMA, PRSS35, PRRG1, MOS, SLC17A3, PNLIPRP3, G6PC2, KRT33A, NTRK1, ELFN2, FHL1, SYNPO, TGM6, CD300LG, RBFOX1, CYP24A1, ANKS1B, GHRHR, SPATA31C2, FGGY, CIDEA, DPP10, GAP43, CPS1, ITPRIPL1, TMEM130, PPP1R14A, PRSS33, GRIN2A, RS1, OR10J1, DCT, BIN1, IQCF3, ASGR2, EDA, OPN4, HIF3A, SV2C, UPP2, TNIK, SPZ1, DACH1, GABRA5, GPR156, ASAH2, CES5A, CARD9, PRDM14, ELMO1, RGS6, GPR179, COL13A1, DNAI7, TUB, ALPL, GSG1L, ABCA4, RDH8, C7orf33, RGS20, NHLH2, MFNG, GABRR3, IGSF1, HAND1, ARSF, PPP2R2C, MYL4, ZNF385B, CACNB2, ASB10, RHOXF2B, CPNE6, GLRA1, GDNF, SRPX, DCX, DNMT3L, RD3, CDKL5, TTN, PRG2, SLC4A4, CPLX4, ZNF502, CMTM5, PLA2G2A, OR11H2, SLC4A5, PAX6, CDH23, RAG2, GRIA4, FGF4, HEMGN, ADAD2, SLC5A10, DNTT, BPIFB3, GSC2, IMPG2, PDE1C, LPO, ATP13A5, VAX1, CHRFAM7A, SLC17A2, CXCL12, TGM7, PLSCR5, PDE6H, NDRG4, HPSE2, GH1, PDE6C, MRGPRF, LMX1A, KCNJ4, TAC1, SCN4A, LIPK, ACTL8, PPP1R17, LRIT1, TMEM239, PDE2A, ALOX12B, ASMT, HAVCR1, NETO1, PRCD, MYBPC1, DEFB134, HS3ST5, VGLL2, SPINK4, COL25A1, SH2D3C, ADAD1, CDRT15L2, LBX1, HBG1, OTX2, KCNK2, GNAT2, BPIFC, LRRC72, GHRL, CNGA3, OR4N2, PAPPA2, SPATA31E1, SOST, CRHR1, FXYD3, TRPC7, SLA, PNLIPRP1, PRR5, SLC30A2, UGT3A2, PDC, KIRREL2, GPM6B, LDHC, PPP2R2B, SYT6, GUCA1C, EPHA5, OR4N4, CRP, QRFPR, USP44, CHRND, ETV3L, OLAH, SLC1A7, PGA4, SEMA6D, SLC22A12, NAA11, SYNPR, MYO16, LRRC38, SCHIP1, AKAP4, DCHS2, ATP6V1G2, RSPO1, PRSS41, SLC6A2, CYP11A1, OLIG1, GSG1, C20orf141, SCN4B, RUNX1T1, RGPD8, SLC39A12, B3GAT2, SYNDIG1L, COL19A1, SLC14A1, SLC1A2, OPCML, OTOF, SLC24A4, OR4M2, MBD3L2, SLC22A7, PRAMEF4, CACNA1F, GFOD1, PODN, PRL, SH2D2A, GSTM1, EYS, EPHA8, P2RX3, PDLIM4, CDK20, PHYHIP, HRH2, SLC8A3, USH2A, GFRA2, PPP1R16B, REEP1, CAMK2A, VTCN1, SLAIN1, NRP2, PCARE, ZIM2, ADAM18, DAO, GPC3, CACNA1C, SLC6A11, GABRB2, CHRNA4, SLC30A8, PCDH15, ATP1B4, ADAM7, FEZF1, XIRP2, EMX2, AKAP14, ELSPBP1, NXNL1, PTCH2, CSPG5, TRIM55, NTRK3, PRSS37, NPVF, MMD2, AANAT, SAMD14, MAB21L1, ABCG4, TRIM43B, IGF2, AIPL1, FAM124A, ATP2B3, MYH8, CPN1, TULP1, GRIN1, CHRNA1, EIF4E1B, SLC28A1, CT45A6, RPE65, SSTR3, ZAN, KNG1, KRT12, ELMOD1, NR2E1, MAG, OTOGL, KCNJ3, VSX1, POU4F3, C10orf105, SCRT2, AK5, RASGRF1, FGF19, CA7, PRKCQ, CLEC18C, SGCD, PLXNA4, EGFLAM, KCNQ5, PPFIA2, DLX4, C10orf53, CAMK2B, SSC5D, CA1, TRPM1, ALAS2, RCVRN, SAG, ACSL6, CACNA1G, RASGRP2, SERPINA10, GIP, OR52I2, CD4, SYN3, CLRN1, ESRRG, ABCC9, KCNN3, NEFL, CLPS, DMRTB1, ZPBP, CAV3, FGFR2, NRXN2, MLXIPL, PAX2, PCDH11X, SYNGR1, CLCA1, MYOZ3, MYOG, DYTN, CABS1, NEFM, PRSS58, CHST8, UNC93A, RBP3, PPEF1, WSCD2, ANKRD34C, CHRNA7, TLX1, OPALIN, FGF8, SYBU, CHAT, ATP2B2, REG3G, CRHR2, TNFRSF18, PROK2, SLC22A8, TEX14, GNAL, ARGFX, RGS8, DACH2, FOXN1, ADCYAP1R1, LANCL3, NEUROD2, KRT77, SMTNL2, CHRNA3, ADRA1A, GABRA1, BCAT1, PDPN, IL5RA, SRPK3, RASGRP1, NR2E3, UMODL1, DUSP9, C6, ECE2, AGBL1, COL9A1, OR2H1, DCAF8L1, CCDC83, LHX9, FBLN2, GMNC, CALN1, SPRR2B, TAC3, MCC, ARPP21, KCNIP1, CGREF1, PRAMEF20, KRTAP24-1, SPOCK2, KCNG4, FGF3, ATOH1, PGA3, PLCH2, GH2, CD8B, ASB9, CLDN17, RELN, CNGB3, GPR85, GALNT14, MATK, RAB37, KCNQ2, ACE, LDB3, STRA6, FOXR2, CMKLR2, PREX2, CORO2B, GLP2R, CADM3, ISLR2, IL25, FLT1, LGI1, PIWIL2, MAP7D2, GJD2, KRT71, ESR2, NRG2, CCDC141, SLC24A2, FRMD3, OR4F17, NTRK2, TNNT2, XAGE3, AKNAD1, CERKL, CFC1, TSHB, CLEC18A, CLEC4G, CYP11B1, MAPT, UBTFL1, LHX3, PAK3, CDC20B, NOS1, BOLL, CLDN19, UGT3A1, SLC6A15, FIMP1, GFRA1, POU3F4, CABP5, TUBA3E, UNCX, GRXCR2, TMEM229A, LRTM2, GUCY2D, PABPN1L
